Source: Rummagene, which extracts columns of genes from supplementary tables. Genes are given as human symbols even where the study used another organism, and not in the table's order.

Genes (215): CD44, BRCA2, ERGIC1, CENPP, CBX5, MSH3, CKAP2, LBR, KCNN4, CTC1, UBE2E3, DCAF17, CBX1, TMEM107, NUF2, HMGB3, KPNA2, U2SURP, SPPL2A, ICE1, LSM5, GINS1, CYP3A5, BUB1, SMARCA5, GNPNAT1, STMN1, RACGAP1, ARHGAP5, LPP, BLTP2, PIK3R1, SH3BGRL, CCP110, PCNA, IFT70A, BRCA1, SRSF1, HMGB2, IDE, RNF138, FASTKD2, ZNF148, SLC4A7, FKBP3, AASDHPPT, TTK, NASP, POLR1F, USP1, RSF1, BORA, PAICS, CETN3, CDC7, UCHL3, MELK, TRIP13, KIF5B, E2F5, PABPC1, PAPOLA, HDGF, GCFC2, RBMXL1, TIMCC, PRPS2, ZGRF1, BIRC5, ANKRD10, CDCA4, NAA15, TCF19, TMA16, RAD51AP1, ARF6, DDX21, NUCLEOLIN, STYX, MIS18BP1, ZDHHC2, LARP7, ETAA1, SMC3, CDKN3, PPP2R5E, XPO1, SYT11, CAPRIN1, KNTC1, POLE2, KIF18A, CENPI, HMGN5, TOP2A, RPGR, RAD54L, SCOC, FIGNL1, INVS, INCENP, MEIS2, NNT, AURKB, CCNA2, TFAM, ROCK1, CENPK, DIAPH3, CCNB2, ZNHIT6, PTEN, KNSTRN, DMD, VMA21, ADD3, DDIAS, HELLS, CENPH, RFC1, CDC20, SRRM1, SOX9, RB1CC1, MATR3, SNRPD1, DHX36, FBXO5, CASP8AP2, EIF3A, VRK2, CARNMT1, POLA1, CRIM1, ECT2, UCHL5, BUB1B, EGFR, DSCC1, TERF1, RRP15, SLC12A2, G2E3, MRPL1, ZFHX3, EVL, MSI2, CMTR2, RASA3, NRM, SCLT1, HMGN1, RAD21, CCND1, SDC2, PMS1, TMPRSS15, MYB, ASF1B, RWDD3, NAP1L1, MSH2, RFC3, MATN2, CHEK1, PDS5B, THOC1, ZFP62, HMGB1, SECTM1, PNN, TGFBR1, MKI67, SSB, KDM1B, ZNF207, TMPO, NCAPD2, FGF1, KIFC1, IVD, CAPRIN2, CENPE, IFITM2, SRSF2, HAUS6, CNOT7, HMGA2, RSRC2, SMC6, CDK1, KIF20A, NOP58, SP3, CREB1, PSMC3IP, GEMIN4, LYPLA1, RRM2, TUBB, ARGLU1, ALG6, SKP2, CCNE2, RPS6KA6, DEK, TRNT1, DNAAF2, PPP2R3A, NSMCE4A, TRIM37, CD2AP, DHFR, MSH6, HNRNPR
Column: mmc2.xlsx-工作表1-Unnamed_3
Caption: SOX9 were suppressed within b-AP15 treatment; these genes are also involved in cancer progression (**Table S6**)  Table S6. RNA sequencing data from DMSO- or b-AP15-treated T24/R cells was analyzed via GSEATarget genes enrichment scores of the GSEA FEVR_CTNNB1_TARGETS_DN were listed in this heatmap

Paper: PMC9421311
